Paper: PMC10348771
Gene lists read by software from the paper's tables and supplementary files (Rummagene). Names were converted to human gene symbols, whatever the organism studied; row order is not kept.

Column: jci-133-170191-s120.xlsx-Supplementary_Table_5-gene
Caption: Supplemental tables 1-7
Genes (1557): SLA MUTYH FAM110A PPT1 PI4KB MRPL37 TCOF1 KNTC1 STARD3 MCUB SPAG9 LYAR COPS8 PITHD1 SVBP COPS3 TASOR SKA3 MEA1 CDT1 RASA3 NUTF2 GTPBP8 MCRS1 CD58 STMN3 CMPK1 POLR2A TACC3 CD320 TAGAP HLA-DRB1 RAN VRK1 ACTN4 TGIF1 NDUFAF8 CIDEB CCDC14 YWHAH DNAJC2 MTHFD2 TSPAN3 CBLL1 C1orf35 TOR1A IMPDH2 HAGH EBNA1BP2 RAD23A PAQR4 SLX9 PSME3IP1 CENPF CD151 S100A10 BRD7 PREX1 COX5A APOBEC3B TM7SF3 BCL7B NDUFB1 SLC25A1 DUSP2 GNPTG LSM8 NIT2 SOD1 IWS1 EEF1AKMT2 ARL6IP1 GNAI2 NOC4L STAM2 PIGX HUWE1 AP1G2 GPR107 ACSL3 PGAM1 H2AC12 EBP SKIC8 SPTBN1 AAK1 CBFB PRKCSH SNRPB GBP3 DLGAP5 TOX DBF4 NR4A2 TOR2A BABAM1 PPM1D GTSE1 CEP295 PTGES3 CCDC28A TOP2A ACTR6 HNRNPH1 SNRNP200 SPRY1 RFC2 KIF23 ATG5 RGL2 H1-2 VTA1 TBCA RNPEP TOPBP1 HCFC1R1 MAGOHB NUP58 DGAT1 SYTL3 NFU1 HLA-DRA DBNDD2 SNRNP70 MCMBP SLC50A1 TES RGCC GZMB ANKRD39 EIF1AX VIM TFIP11 BRCA2 CREM EPB41 HPRT1 DPYD HLA-DRB5 SNRPC DHFR RPS27L MRPS11 STAU1 MSH3 H2AC13 CENPW CEBPG AARS1 KIF2C UBTF ARHGAP19 TESC PEX39 TMPO STOML2 LMBRD2 OLA1 UBE2S ARL6IP5 PRDX3 AP3D1 TEX30 JADE1 AP1M1 CCDC43 TK1 HEBP1 HPCAL1 RBBP8 CTLA4 RAD54L CYSTM1 CIZ1 NCAPH2 KATNAL1 TPRKB ALOX5AP DDX50 CCNB2 CIT LCP1 GLIPR2 BLM ABHD3 P2RY10 MTERF4 PDS5A HMGB2 PLP2 GIMAP7 H1-10 DDX39A ARPP19 PKM PUF60 FASLG FAM174C CDCA7L EMB BHLHE40 NFATC2IP LIME1 FDPS SLC7A6 BCOR COX16 SNRNP25 DUSP12 RASSF1 COMMD8 PDCD1 MED6 TPX2 CD6 AGGF1 TOR1B TCP1 PCSK7 CCT2 NASP MT2A PSMC3IP ENOPH1 SNRPA1 ATP23 SMS CKLF PLGRKT NABP2 BRD8 DENND10 RFC5 PRDX5 SYNCRIP NFKBIA EMD WDHD1 ARHGAP11A DNAJB1 SPC24 TAF3 INTS8 ZNF706 SUZ12 SUV39H2 RBL2 CDCA7 ILF2 C6orf136 CAMK4 FXYD2 MPHOSPH9 UBA2 TXN PRADC1 CYB5R3 NELFE MLF2 TMEM14C KPNA3 PLK1 PSMG2 PPP5C MPC2 POLR2H BZW2 UBE2C SGO2 LUC7L2 CWC25 KLRG1 RAD51AP1 ANKRD35 PKMYT1 RAB8A EVI2A COMMD4 CCDC34 PCNP RBM8A RRM2 SCAPER CWC22 CEP350 CDK2 RFX2 LITAF SKP2 RHBDD2 HMGN2 PTPN7 GTF3C1 HYLS1 CKS2 ARL6IP6 IKBIP CD2BP2 TMC6 TMEM14B P4HB RUVBL2 LRR1 POLE2 ANXA6 MTCH1 SNX10 CEP131 SRSF7 BRIP1 IL10RB ATXN2L PPIH UTP6 CENPN PSIP1 SUCLG1 AURKA RAB1A SMARCA4 TMEM101 RNF26 MCM10 BOD1L1 TMEM203 SDCBP SKA1 GUSB LMF2 B3GNT2 ADD3 UBL4A H2AZ1 MT1E HMGA1 TYMS PHIP OAT KNSTRN CISH KPNA2 FBXO5 HNRNPUL1 CENPH CDK11B C19orf25 PXMP2 CDKN3 EEFSEC RAB11B BUD13 SPCS2 SPAG7 DPM1 PCNA ST3GAL3 NDUFA10 CTCF YTHDC2 USP14 IL7R NRM TMEM11 KTN1 SPECC1L SREK1IP1 IL17RA ELK4 VSIR THOP1 PDCD5 CBLB SLF2 TUBA4A WASF2 POLQ ARHGEF3 FSAF1 ZNF93 INTS12 LIN54 ACD TRMT11 EIF4EBP2 HAUS5 TACC1 BCAS4 USP9X CKAP2L ADIPOR1 SPC25 PEBP1 CTSA SMC1A ARPC5 CHAF1A UFD1 PSMB2 OSGEP DCTN3 DDX11 PRR11 POLD2 OXNAD1 CHEK1 SLC25A19 IPO5 MED30 NOL8 HYI LSM3 CWC15 CTDSP1 THEM4 ODF2 NONO TIMM10 TIGAR STX8 MCM6 TMEM115 MCM3 SUCO CDC45 CLSPN LSM5 CHTOP SMC2 RAD21 NCAPD2 ARMC1 NDUFB3 EMC8 MIS18A TMUB1 MAT2A PSMD13 FKBP3 PNKD PDS5B SMC4 YEATS4 PFKL SNRPD3 SFT2D2 PRPF38A DTL ERGIC2 CASP8AP2 POLR2J3 CIAO2A ERLIN1 FKBP1A NAP1L1 GAMT H4C4 KEAP1 OSBPL8 SYNE2 ORC6 PIN1 TSTD1 SET EIF4EBP1 CHMP1A TOMM5 EMC9 ADK TAF5 DDX55 TNF MRPS10 SND1 POLD1 CDCA5 UBE2T PIBF1 STIL WDR5 PBRM1 RNF5 MAD2L1 MZT2B IRF2BPL CDKN1A NDUFB11 CNPY3 TUBA1A H2AC4 SIGMAR1 CSE1L EIF4H THOC3 RORA TLE4 MDM4 EXO1 PGD UBQLN2 RCC1 DCXR FAM3C PGRMC1 UBA1 TOMM40 SHCBP1 H3C2 KIF14 KIF11 BLOC1S1 PDLIM7 H2AC8 ZBTB1 PHF19 SRPK1 SCYL1 SEC63 STMN1 PARVG RAD51 RBM23 TTK PSMC3 PTTG1 IRF3 PIP4P1 NAA38 SNRPA LSM1 RFWD3 HDAC8 GINS2 ATAD2 BOLA3 LBH CCL4L2 SLC25A5 RNF4 LRCH4 S1PR4 MPHOSPH6 GSS PLIN3 CENPE C21orf58 MYO1F SRSF2 FAM120A DNTTIP2 DDB2 SCLT1 ITGB3BP LRRC23 BIRC6 DCPS ARCN1 PIGH TPM3 YJU2B UBE2E3 NEDD9 SRSF3 CDK1 DHRS4 CDS2 BLMH CALU NUCKS1 FUCA1 RPA1 UBE2J1 ZNF683 CCDC82 H1-5 TAB2 SPAG5 SLC25A32 UTP23 FLT3LG CDCA2 NOLC1 OCIAD2 DEK POU2F1 SPATA33 CBX3 CENPM FOS TRIP13 UBAC2 HIRIP3 FKBP5 GGCT PSMD3 H2AC11 MCM4 SOCS1 H2AJ HAUS8 PIF1 MICAL1 LDHA PREB RIF1 TBL3 TMEM237 PRC1 TARDBP TPP2 MED24 ISG20L2 ASCC3 CHERP H4C6 DCTN6 MMAB KLF13 UQCC3 HNRNPUL2 FCRL3 BAZ1B NUDT1 ARL3 DPM2 CENPX STAMBPL1 SEC22B RBBP6 SESN1 ORC3 ATP1A1 PSMB4 SUMF2 RWDD4 SFXN1 N4BP2 SKA2 SF3A2 MRPL55 LIG1 TRIM26 EIF2S3 SNX1 AP3S1 CORO1C E2F1 IMMT IFT22 TUBA1C DUSP23 DYM RECQL4 ATAD5 USP1 E2F7 SRP9 ROMO1 TTLL5 PPP6R2 BUB1 ATP13A1 NUP210 C6orf62 TNFRSF9 H2BC11 THAP7 MBD4 CCT5 SMG6 EML4 POP7 MAP7D1 SHMT2 TNFRSF1B GBP2 CACYBP ARL6IP4 GNAI3 NME1 NSUN5 WRAP53 CBX5 WBP4 EMP3 TOX2 ARL4A IER3IP1 GINM1 RPS6KB1 FMC1 DCLRE1C SP1 ASF1B HINT2 ECT2 MTG1 KCNA3 ITGB1BP1 ASF1A PDPK1 IVD TMEM208 MELK ZDHHC12 TOE1 VPS16 MAP2K2 H3C10 LMNB1 MRPL12 TRIAP1 CDC20 KLRB1 MBP PMPCB MTF2 MAZ MCM2 ANLN TPM4 MKI67 PSRC1 ATP1B3 RANGAP1 PAGR1 PRPF3 H2AC17 RNF34 HIF1A POLE ABI2 GOT1 ANP32B HJURP NAPA SRSF1 ANAPC11 SLC35B1 VPS35 PON2 RALBP1 TCF19 ARHGEF39 KIF13B ANXA5 TDP1 SLC1A4 COPA RAMAC CDK5RAP2 AP1S2 PRPF19 TCERG1 CHEK2 PRPS2 CCDC150 HNRNPL CKAP2 HMGB3 SMPD4 INSIG1 BCKDK DR1 IFI16 NUDT15 AP2A1 HOPX CAPN1 CASP3 SNRPG SF3B3 UTP11 CDKN2A KHDC1 HRAS IDH2 LRRC14 STAT4 PMM1 DSN1 ATM EXOSC10 ANP32E XPC SNX15 ANKRD36C ARF6 SPDL1 UBE2Q1 HMGN1 KLHDC3 CAMTA1 RDX NMU PSMC5 KIFC1 SIN3A NDUFA2 FAM133B CKS1B CTNNAL1 HNRNPD EIF1AY UBR7 AHNAK GNG5 ERG28 SUMO3 RNF19A HMMR ZNF644 IMMP1L CDK16 UBE2A GTF3C5 HP1BP3 ABCF1 AAAS MCM5 NDUFA8 DOCK2 JMJD6 CCNC ADNP NENF SLC30A9 CAMK1 ZCCHC8 MRPL13 H2AC20 RRM1 MFGE8 POC1A RUNX3 SCML4 PLPP1 CDC25C MRPL18 H3C4 BIRC5 PARP2 LRRC59 METAP1 DPAGT1 NUSAP1 POGZ CCP110 ITPRID2 TERF1 POLD3 TCF7 GEN1 TRIP11 UBE2F SHMT1 PSMC2 APIP ATP6V0E2 BRCA1 VANGL1 PRDX2 BLOC1S2 PTPN11 CHCHD7 OIP5 SMC5 HSPB1 PDE4B CCNB1 USP3 DNAJC9 SPSB3 KRR1 SF3A3 TRIM28 HNRNPLL GPN3 KIF2A SYPL1 SLC25A39 VPS25 CENPA SRA1 STOM DIAPH3 RELB RCCD1 HELLS SPN TUBB4B NUF2 TPI1 PAFAH1B3 CCNE2 PTMS RANBP1 TMEM106C CXXC1 EIF4A3 PHF6 BARD1 CYTH2 BBX CD70 TMEM109 PRF1 H2BC15 CRIM1 CNPY2 TALDO1 SNRNP35 POLR2K HSD17B10 SPAG16 RBMX PRIM1 ARFGAP3 PRKCB SETD3 WDR77 POLA2 PRKDC SARNP PRRC2A ENO2 DDT NEMP1 TFG SLC25A25 SAC3D1 XBP1 CFAP298 CRAT RNMT RAB5IF ATG3 FDXR RFC3 TTF2 CMC2 GPANK1 DDIAS DBI ATF6 CENPT CBR3 MANF DDX39B NDUFB6 MRPL27 EIF4E2 RNASEH1 EZH2 RHNO1 SPAG1 KHSRP DYNC2I2 BCL2L12 RNASEH2A SVIP H3C7 BACC1 PAF1 TFDP1 RABL6 ILKAP PSMD11 OSER1 KIF15 CD82 SLC61A1 CYC1 NDE1 MND1 AURKB RALY CDIP1 HSPD1 MAP2K3 NDUFA6 CANT1 H4C8 LCMT1 MICB ANXA2 ACAT2 MZT1 PRH1 NCAPH METTL17 JUN CEP57L1 GMEB1 ZNF714 PCNX1 DTYMK PTEN BAG6 GGH SNRPD1 PDE6D FAM32A KIF20B NOP53 CEP55 CHD4 CDKN2D ZW10 RFC4 RTCB ZWILCH CENPL CDC123 PSMG1 S100A11 MAPRE1 RBBP7 SLTM CASP2 SPG21 HDDC3 HMCES SNF8 TMEM14A MPC1 TIMD4 TUBG1 ZBED11 BAD DDX41 POP5 MTSS1 GLA RAD51C BCL7C FBXO43 CDK4 CDCA8 CD5 PRPS1 GNL1 STX10 TMEM107 SCMH1 NUDCD2 HELQ CCDC18 SHARPIN SRI POLE3 PCBD2 PDE7A SS18L2 SRD5A3 HMGN3 NUCB2 HLA-DQB1 PSMA3 TEDC2 H2AZ2 GMNN CERK MAPK1IP1L GNB2 PMVK DUT FHOD1 FAM120AOS FABP5 ESCO2 LAYN SETD5 SMIM12 YAF2 ACTL6A MRPL11 PBK PPP6R1 PRELID3B RAF1 WDR54 KIF18B NTMT1 ALG5 CFDP1 ID3 RPN1 PSME3 BRI3BP UQCC2 FEN1 JPT1 BTG3 RIC8A DCK SYNE1 SNRPE DIDO1 CGAS AZI2 IARS1 ETHE1 ATP5MF CNTRL NEIL3 CCNF CEP78 ORMDL2 PNPLA2 PIP5K1B SAE1 EIF4A2 H1-4 PRR14 RAB27A NUDT21 KHDRBS1 TRNAU1AP ATXN3 HSP90AA1 CENPU RPA3 PLRG1 NUP54 HDAC7 SFXN5 SERTAD2 CKAP5 CISD2 C1D LAGE3 ACSL5 PANK2 SUV39H1 HEXA MED4 NCAPG2 TAGLN2 CSNK2B TLE5 INCENP ASXL1 SLBP DEDD CLOCK TC2N H1-3 MAD2L2 DSCC1 PCLAF PDCD4 PSMD14 PDAP1 TIGIT KPNB1 CENPK ATP2A3 ETFDH LTB TXNDC12 MAPK13 NMRK1 MSH2 XRCC1 LSM4 MXD3 H2AC16 TGS1 CD59 CDK9 HAUS1 MGME1 IKZF1 CEBPZOS CDC6 PSMB7 CEP135 GPAA1 MACROH2A1 SNRPF NUP107 SUCLA2 PTBP1 RAD54B ARHGAP15 BANF1 SNRNP40 TRIM41 PHPT1 NCF1 SAP130 ANAPC15 RBM5 STYX RIN3 SFMBT1 MDH1 HACD3 OSTC ERP44 XCL1 SEM1 JUND DEPDC1B UHMK1 MATK WASHC5 PSMD1 FANCG DNAJC7 TSG101 DHPS REEP4 IGFLR1 ATP5IF1 MLH1 KIF4A HLTF CALM3 IFI6 MTFR2 GPBP1L1 IDH3G NTHL1 NIPSNAP3A GALM VCAM1 CDC50A PHGDH TSPAN14 GMIP RPP30 LBR ENTPD1 HAUS4 LRRFIP1 LSM2 COMMD1 RBM17 KLHDC4 TP53I13 HNRNPM H3C3 PCMT1 RILPL2 ASPM HAT1 SPATS2 SGO1 CENPO CHTF18 CYB5A KNL1 TSC22D3 RACGAP1 PCBP1 GMPS CCDC167 CHFR SSRP1 KATNBL1 UGGT1 ARL16 COX6C SMCO4 NINJ1 RAD1 PMF1 RNF138 VPS13A H2BC9 BUB1B RNF168 IFT25 PARPBP EFCAB11 CDCA3 ELAC2 MCM7 CCNH COX20 SF3B4 PIMREG MRPL28 WDR62 TMEM183A XPO1 CCNG1 EIF5A ENO3 CCAR2 PPIF NDC80 ZWINT FIRRM FKBP11 AFG3L2 NDUFAF5 NCKIPSD ANKRD36B XRCC6 SLC29A1 IFI27L1 CAMK2G CEP152 ZDHHC16 CIP2A CRELD2 SUCLG2 EPN1 MYBL2 CXCR4 RBFA RTN3 LYST NCAPD3 INO80E HNRNPR POLE4 DDX23 ZNF83 ODC1 EXOSC8 FBXL5 CHLSN PUM2 FLNA ZCRB1 GLE1 RHEB H2AX ARIH2 S100PBP SNX8 SUPT16H MAPK1 YBX1 EED RBM4B BAG1 DESI2 CCDC90B C6orf89 VRK3 BAX CLEC2D RABIF NCAPG PRPSAP1 WDR76 H2AC21 PPIE DPM3 ICMT TIMELESS CDCA4 ZNF567 ACYP1 GET3 CYCS SUDS3 ARID2 CAPRIN1 IFNAR2 TEDC1 SMTN RAE1 RANGRF MTHFD1 CDC25B CBX1 CDKN2C GLTP RPS6KB2 SLC39A3 NHP2 FOXJ3 DHX15 PPP6R3 H4C3 ESPL1 RBL1 SEC11C DNMT1 TMEM222 RASGRP2 HCFC1 LAG3 NIBAN1 UQCRC1 SMC3 CDC42EP3 FBXW2 KRABD5 DNA2 RAVER1 SOD2 HSPE1 CLN6 RECQL PHLDA1 SIVA1 ANKRD17 MRPL17 PRDX1 CDK2AP2 FAM111A CWC27 RB1 UNK CNN2 TOR3A H3C8 SSBP4 CCNA2 TNRC6A KIF18A MIS18BP1 GFER DNAJC8 CARHSP1 H2AC6 ACLY KIF5B TROAP CEP57 FN3KRP WNK1 LMNB2 CARD8 UBR1 PDZD11 ANXA1 ITK IFNG RAB28 FAM111B KLRD1 RTKN2 YWHAQ U2AF2 SERPINB1 KATNA1 PDIA6 ACADS CHCHD2 VPS29 ANKRD54 HNRNPAB SLC35B2 PHF5A CCDC25 UBE2I TELO2 TPR UNC45A ZFP91 SORL1 TPGS2 NSL1 MASTL CRTAP ANKRD36 GLUL SRRT NSD2 SNAP47 SEC61A1 SRSF10 COX8A UQCRFS1 GYPC GPSM2 TMEM123 KIF20A FANCI SLC43A3 COX17 TMEM126B SH2D2A KCMF1 TNS3 STAG1 LONP2 CTPS1 POLH CCL3 GLRX3 MDM2 TUBB LRRC42 ACOT7 AKIP1 RPL39L RPS20 SLC35A4 SFR1 SGSM3 ZFAND2B TUBA1B SFPQ PARP8 ARL2 MTMR14 OXCT1 NDUFAB1 NEK2 PALM2AKAP2 NUMA1 C12orf75 HNRNPA0 LSM6 AP2S1 CPAP KIF22 RNASEH2C SLC20A1 TNIP3 HK1 MYL6B SPOCK2 PABIR2 NDUFS6 GALK1 MAP2K1 BRAT1 MTFP1 TECR VDAC3 SNX9 NDUFC2 ZC3H13 SLC7A5 FOXM1 CCHCR1 SACK1D ERVK3-1 INTS4 CALM2 AK2 PCED1B C8orf76 E2F8 PHTF2 UQCRQ NOP56 TAF6 UHRF1 YIF1B ATF6B RHOB LSM7 PPIG CHCHD5 WAC PSMB3 CENPQ

Column: jci-133-170191-s120.xlsx-Supplementary_Table_6-gene
Caption: Supplemental tables 1-7
Genes (1941): TTF1 KIF20A SF3A2 SLC20A1 GMDS HLA-DRB1 STUB1 BIRC6 PHF6 MYCBP MXD3 AKIP1 OXCT1 SPCS3 MRPS18C PDS5A BCAS4 SP140 POC1A CD320 DUSP4 SPIDR RPL13A CCNH LRRCC1 VOPP1 ATP1B3 LYAR PHF19 ARMC6 LYRM4 NUDT5 CKS1B SNX1 NUDT2 UBE2T CAPN2 VMP1 RHOG JPT2 SYNCRIP GSS ADD3 PDHA1 CNTRL DEGS1 S100A4 OSBPL8 RANGAP1 EIF4A1 NELFE ATP5IF1 KIF18B EZH2 CCNA2 TUFM NIPBL LRRC59 NUCLEOLIN HPF1 RAD21 AZIN1 NXT1 EIF5B BUB3 CD44 EIF1AX SMIM15 IFI27L2 ANP32A CCNB2 PSMC3 CAMK4 NUP37 LMAN1 LIN54 EIF4E2 C11orf24 ARL6IP6 NUP62 ABHD3 NAXE RNGTT PARP9 DBF4 ARIH2 RPUSD3 SLC25A3 MS4A6A PRPS1 ACTN4 CAPZA1 SEPHS1 H2BC9 PSMC4 CEBPZ NDUFA6 COX14 SLC25A39 RB1 TBC1D7 TNFRSF9 CDK1 SLC43A3 RAN TOR3A XRN2 NSD1 KLRB1 NFYB DOCK2 NUP155 ANAPC15 CD160 ARHGDIA ARFGAP3 TCEA1 FBXO22 RBMX BUD13 UCHL5 EEF1AKMT2 TIMM23 GEN1 NCAPD3 DSCC1 SSRP1 PELP1 BFAR VTA1 MTFP1 NSD2 NDUFA2 GID8 NDUFC2 RCC1 RTCB NPC2 PRPF31 TAF11 COX20 RNF168 CEP152 CDC123 FH GIMAP5 NOP58 TESC FBL DERL2 JPT1 TMEM14B EXOSC10 SNRPB TSLIG1 RMP64 IFNAR2 ENO2 ARL1 BLVRA TLK1 FIGNL1 MED10 ZFR SSBP1 YEATS4 EIF3I SDF2L1 FAM32A S100A10 TMEM167A UBE2V2 STIP1 TMEM14C RPP30 METTL9 HNRNPR CLSPN DAP3 UBA2 EIF4EBP1 CHCHD1 EXOSC1 MRPS6 SH2D1A FBXO5 ATP6V0E2 MEA1 NHP2 CERS2 TM2D3 NDUFS3 THOP1 UBE2N NUBP2 CCNE2 ELOC ZNF644 USP48 PHF20L1 PTPMT1 TXN MRPL39 TGS1 NDUFV2 AP1S2 CDT1 CAPZA2 TXNL1 TMX1 LCMT1 PSMD14 HP1BP3 CSTF2 TIMELESS BCCIP LMNB2 IL7R CCDC34 ISCA2 SEPTIN11 ZMAT2 MRPL9 FXR1 PMM1 FASLG NUP98 COX5A CDKN2C HNRNPU TMEM107 GPS2 CD84 AHCY LYRM2 RACGAP1 PSMA6 SHMT1 PTP4A2 VTI1B FAM177A1 GLUL SUV39H1 MKI67 EMD MZT2A DTYMK PRC1 LSM4 IFITM2 ARPC5 LGALS1 PAPSS1 RNASEH2C SMARCE1 SUMO1 CDK2AP2 ORMDL1 DHPS MED30 SMARCC2 NCAPG CLDND1 RPS17 KIF4A CKAP2 EBNA1BP2 ROCK1 CSNK2A1 LAS1L CCDC47 SLC25A5 EZR PRDX2 LBR HUWE1 THRAP3 MLH1 CYC1 MRPL28 RAB18 CDCA4 ACAT2 ATP5MJ DOCK10 FKBP5 TMEM18 SURF4 ENOPH1 C1orf174 AK2 PRPS2 DDB1 HDDC2 CLEC2D FIP1L1 NDUFA10 SCOC ORC6 RAP1GDS1 CLTC SBNO1 LZIC CHRAC1 HAT1 MMAB ARL2 ATP5F1C LITAF POLE4 SCAF4 NUTF2 CEP57 AKR7A2 COPS2 GGCT CNP CISD2 STRAP CENPW HNRNPA0 DNAJC1 SNX10 USO1 MESD HSDL2 ERCC1 DYNC1H1 PPP2CA RORA FUBP1 GLRX3 TACC3 AFTPH SMNDC1 GOT1 RPN1 XBP1 NUDT8 NUP160 BIN2 BUB1 RGS19 MRPL51 KIF2C SMC1A XRCC1 UROD SARNP FARSA MRPL14 TALDO1 APH1A FANCL CWC25 LUC7L2 YIF1B POP5 MSMO1 UHRF1 CENPH PCNA PRDX1 MLX AARS1 CEP350 SMARCA2 PSMD6 SNW1 POLH DUSP23 SSNA1 VDAC3 PSMD11 BRCA1 SMCHD1 SNRPD1 RFC1 CCT2 BARD1 ITGB1 SET NSL1 GSDMD DNAJC9 P2RY10 INO80E ESCO2 NAA20 CKS2 DCAF7 PGRMC1 TOMM22 RNPS1 LAMTOR2 BUB1B RAD9A THOC7 ATP5PD ERG28 STK17A FANCI CSNK2B PPP1R14B TMEM126A TMEM123 KXD1 ALOX5AP PSIP1 CHAF1B POLR2A FANCG CLNS1A INCENP PRADC1 PRIM2 CXCL13 PQBP1 UQCC2 PMF1 SPC24 RAB8B ELP5 MIEN1 PSMA4 ISG20 TUBA1A TINF2 SF3B6 PPM1G MRPL32 CDC20 TKT PDCD4 HIRIP3 EIF4H ATP5F1A SLTM SAR1B MVB12A REL TBP ARMH1 SMC6 DDX3X GTF3C5 RBPJ SYT11 DKC1 VPS29 SHMT2 TUBG1 CIAO2A GTSE1 GOSR1 USP39 CACYBP ECI2 ABI3 PGM2 SEC61G FDFT1 GNB2 SEM1 CAP1 AQP3 H2AZ2 PSMB1 ACTR1A MTX2 CENPS ARMC1 UFD1 DCP2 SUMF2 CYB561A3 ATP2B1 GFUS METTL5 CSE1L SENP1 CCT7 MTPN STOML2 MCTS1 BCLAF1 NOP56 NFU1 TIMM21 ANKRD10 EIF2S2 DDOST DYNC1LI1 PCMT1 TRIM59 TMPO NOL11 PDAP1 SMC4 IL16 BACC1 MTCH2 EID1 MT2A MRPS26 STMP1 ACSL4 PARP1 HAGH TMEM160 H3C8 SNRNP40 HMGA1 CBX3 VAPA SGF29 LMF2 ACAA2 NUP42 MAT2A STX11 ANAPC11 EWSR1 XPO1 MICOS10 ENSA MRPL17 G3BP1 MTMR2 MSH2 RTRAF UNG SELENOK POLA2 CNPY3 DSTN PNKD PARP2 PLEKHJ1 MPPE1 COA6 ASH2L PALM2AKAP2 KNTC1 EML4 POLA1 DECR1 PRPF40A TIPIN THUMPD1 NMI TOR2A FKBP11 ABRACL CCDC14 SQLE IDH2 ARPP19 GSTP1 LSM1 MIS18BP1 ITM2C SPAG5 PCBD1 NDUFA12 HNRNPM ITGA4 CZIB OSGEP NELFCD CISD3 YWHAQ TUBGCP3 CYB5B WDR54 EIF4G1 SCML4 SAR1A VPS25 STX10 ATP6V0D1 CMAS SNRNP35 HNRNPUL1 SMC2 DNAJC8 H2AC11 LMNB1 GLO1 MRPS31 MRPL54 ELP6 SDCBP BLMH PSMA5 SLC38A2 ILK HMGN1 APEX1 THOC3 NMRAL1 TMEM183A DEPDC1 PHLDA1 HSD17B7 NTPCR PAFAH1B1 FARSB INSIG1 WNK1 CNIH1 NDUFA9 UQCRC2 ADI1 PHPT1 PMS1 METAP2 PEF1 FAM111B WDR5 ELAVL1 CPAP MND1 NDUFB7 UPF3B XRN1 PSMA1 LSM3 ETFA MRPL11 COX8A TIMM17B CENPC MAD2L1 TIMM8B GZMM OXNAD1 VCAM1 CCNF GNG2 GGH SEC11C TARDBP NDUFA11 CHCHD5 NAGK CDC42EP3 SHKBP1 ZWILCH MRPS34 PBDC1 COX7B MCM3 IDH3A ZDHHC12 SELENOW EXOSC9 AHSA1 MLF2 FKBP1A PSPC1 GART KIF15 ZCRB1 ETFB H3C2 LAIR1 CCT4 KIF2A SSR1 MAGOHB HNRNPAB N4BP2 CD96 NME1 CCDC82 SLAMF1 ENOSF1 NTMT1 DDX46 NEIL3 UBE2E3 PDS5B MAP4K1 PDIA6 RESF1 ALG5 FDPS RANBP1 IFITM3 ELF2 SF3B3 SLBP TGFBR2 RBM8A MTG1 MOB4 TMEM106C SPOCK2 KIF23 ATP1A1 DCLRE1B FLNA STT3A SMG6 SRSF4 PGD DPY30 ENO1 YTHDC2 MRPL12 KNL1 ZNF22 TFAM GNAI3 DLGAP5 STIL CD46 TEX30 DCTN2 CCR7 TRIM28 EIF2S1 CDCA7L TTC3 SMARCB1 UBE2L3 METTL26 ATIC SKA3 UBE2F ITGB1BP1 TMEM258 ZGRF1 UBE2D2 MRPL58 AHNAK SMCO4 TMEM14A MTHFD2 UQCRC1 HDLBP NCAPD2 RFWD3 CDC50A EMB ODF2 PIN1 STAG1 MTHFS NDUFB5 CD70 PRPF38A MAD2L2 WDR76 NDUFB2 HMMR CANX RBM17 CALU KMT2A GBP1 NUP205 PRMT1 ERI3 TOPBP1 SRRM1 POLR2G CISD1 CDC25B SAFB NUP93 MRPL16 CAND1 ORMDL2 IKZF3 RPP21 IAH1 PPID GNAI2 POMP GLOD4 MMADHC HMGXB4 MTA2 MALSU1 ARL3 MFAP1 ZNF292 PNN BTG1 HINT2 GPAA1 SRSF2 ESD DHX9 MASTL C6orf89 CDCA2 STMN1 JUN SNRPE CDK11B TUT4 EMC4 AK3 ICMT TSR2 RPL39L CASP3 BAX POLR2J H2AC21 SETX LAG3 DCAF13 DCTD SPDL1 APOBEC3B CSF1 ATP5MC1 PTGER2 KIF14 MRPL48 LSM7 NAMPT EIF3E CCT3 FRG1 VPS26C TSEN15 CEP43 MT1F GALM ATP5PB CYB561D2 NDUFB3 RECQL CYREN MANF AGGF1 ROMO1 CBX1 DHRS4L2 CDK2 AURKA MRPL22 PHAX USP1 CLTA MTX1 EOMES PLAC8 SGO2 TPX2 SLC29A1 PPP1R7 ACTL6A TIMM17A MED31 PTPN22 RHEB PPIG FDXR HPRT1 NABP2 NAA38 TNIK RFC4 HSPA4 NRM MAP2K3 RDM1 MTHFD1 MCM2 PSMG2 EEF1E1 DERA H3C3 HIKESHI RPL27A AHI1 USP10 CCNC ACOT9 KIF20B PSMG1 SDHB SEC11A PRKCSH BTG3 DNMT1 VBP1 CHAMP1 MACROH2A1 APEX2 PLRG1 PSMD13 CHMP1A CNOT4 SRPK1 RNF213 SMARCA5 IPCEF1 PPP2R1A SNRNP200 UPF2 PAFAH1B3 TLN1 ASCC3 HDGF SAE1 DPM1 CEP295 PSMD2 SLFN5 KIF22 TRIM26 BATF NDUFB11 STAT4 MFGE8 LIG1 NSMCE1 RIF1 ARL6IP1 C1D IGFBP4 ECHDC1 SLC1A5 MCUR1 NUP50 HCFC1R1 SF3A3 LRRFIP1 ACYP1 ITGB3BP PDCL3 CBR3 CLN6 VMA21 PRRC2A H4C3 SNRPA EMC3 PNP SQOR TOR1AIP1 CLK1 NDUFB10 RWDD1 RFC5 RRM1 DNAJC2 GALK1 CHLSN BCL7B GTF2H5 MOB1A DCTN3 PSMC2 COPS3 TUBA1C PTMS HNRNPDL SRSF7 BRCA2 MTFR2 BUD31 PRIM1 RNMT MAGOH LRRC41 BCL2L12 NUP107 SPTLC2 CCT6A ERP29 MRPS35 SPPL2A IL10RB TIA1 DENND10 HLA-DRB5 DGUOK TMED2 KIF11 VDAC2 GINS2 IER3IP1 ACTR3 PRP4K CYRIB ANXA5 CENPN GLIPR1 PPIL4 GGNBP2 PSMB6 PPP1CB GAMT SNRPF PATL1 WDR33 CBFB USP16 PCNP PPWD1 PPA1 TAP2 ITGAE CCNB1 GUSB NCAPG2 COTL1 H2AZ1 XRCC5 LAGE3 PDZD11 PDIA4 PPP1R12A LSM6 EIF3L GLA DGCR6L RIC8A SLC35B1 EMG1 DUT DARS1 BAZ1B NCOA4 MBNL1 FTSJ1 E2F7 TMED3 CCDC167 ATL3 RPAP3 HMGB3 WDHD1 AATF FABP5 UQCRFS1 RAD54L CHEK1 MRPL4 RNF34 NDUFB6 MRPL21 EIF5A PSMD3 NDUFS5 LAPTM4A TUBB HADH CAPN1 RPL26L1 TYMS ST8SIA4 KATNBL1 ABHD16A C21orf91 PTGES3 SDHC TMEM208 KLF10 FN3KRP ATG5 P4HB GNPAT DDX11 PTPA CNOT8 PCGF6 ATXN10 TPM4 MRPS16 MPC2 MRPL47 SF3B2 ATF7 TLE5 RNASEH2A FLT3LG NFYC SPCS2 PGLS NUDT21 MRPL52 KRAS ACD ECT2 CCND3 COMMD2 TRNAU1AP KLF6 MTRFR POLD3 REEP4 PPT1 CDKN2D PITHD1 SFT2D1 SEC61B ATP5MF PARP14 PTBP3 NDE1 GMPR2 NDUFS8 COA4 ACTR2 PRELID3B RPN2 CCDC18 HLA-DQB1 BRD4 PPIF EBP NDUFAF3 PHF5A HAUS4 INTS11 RPS19BP1 WBP11 H1-4 TFB1M LTB MGMT HSPE1 USP37 SNU13 SYNC VRK1 DHFR PPP5C PRDX6 CAMTA1 HNRNPH1 NR4A2 SFXN4 H1-5 IMPDH2 ARPC1A RHOT2 IPO7 DENR RPS27L IDI1 RPL22L1 BECN1 IVNS1ABP SKIC8 LIMS1 KIF5B PSMB3 LGALS3 DCLRE1C SPATA33 NUF2 DRG1 NDUFB1 ZNF683 CNIH4 TIPRL MRPL55 COMMD4 POLQ IFT25 NUSAP1 HNRNPH3 SYPL1 H2AC16 FBXL5 SNRPG TDP1 CEP55 SRP72 PSMD12 THYN1 ZNF207 CASP8AP2 SMS VAMP5 HLA-DQA1 KDELR1 GSTO1 CENPK MBD4 SLIRP PSMD4 SRP54 CDK4 RER1 CDKN2A COX7A2 PITPNB UHMK1 YTHDF2 ARPC4 MYH9 C1orf162 HSPA9 HNRNPL CIP2A SEC13 AP2S1 MAPK1IP1L COX16 ANXA2 BRK1 POLR2I IFNG OBI1 NDUFS4 ZDHHC13 S100A11 CDKN1A SAC3D1 CNOT1 RNASEH2B ATAD5 MRPS24 H1-2 RFXANK STX8 REXO2 LAP3 ASXL1 JOSD2 HSBP1 USB1 GMNN HTATSF1 RFX5 NME2 RDX KPNB1 HLA-DMA TMEM97 PA2G4 NAP1L1 SPTBN1 C22orf39 ATG101 IFI6 SHCBP1 ERGIC2 PSMD9 MAP4 CHEK2 GPN3 CD40LG TXNDC17 BRIP1 DDX39A NOP53 POLD1 KGD4 LSM5 JAGN1 ELOVL5 SUPT16H SF3B5 DTL PIM1 IK ZNF706 CISH EED ARL6IP4 TOP2A TRIAP1 SSR3 SS18L2 COPB1 HSD17B10 NCAPH2 PGM1 PPIH VDAC1 MCUB PARL PLK1 LRRC58 CDCA3 PKM ERCC3 ENY2 HIF1A TTK CDK5RAP3 BCAP29 FMC1 RBL2 MRPS25 TRIP13 ERLEC1 FOXN2 RAE1 PTPN2 MIF4GD ENTPD1 SAFB2 TIMM13 SUMO3 CENPP HLTF TAF9 MRPL27 PRDX3 PBK SLC38A1 COA3 CEP192 PRKAR1A IQGAP1 ANXA1 PYCR2 ECHS1 MRPS14 ADH5 TOMM5 MRPS23 RBM25 PSMD8 RPA2 FANCD2 ZNF428 SMC5 PSMB5 MCM7 METTL23 TCERG1 DNAJC15 MPDU1 NSD3 RTF2 CEP78 ATP6V0B PPP1CC MYO1G EXOSC8 ADSS2 HAUS1 AFG3L2 SCAF11 ARGLU1 RAB10 RWDD4 GET3 LDHA CAMLG NAA50 RRP7A PFKL CHAF1A CD58 SMC3 OAT LMCD1 TXNIP ORC3 SLC16A1 CCNG1 ADSL MYDGF NDUFS7 HAUS8 HARS1 NDUFAB1 CYBA MPHOSPH9 VKORC1 AKR1A1 UXT GSTM1 NUCKS1 NUDT1 DDB2 MRPL33 RAB8A PIN4 ANP32E CAPRIN1 AAK1 PFKP UBE2C MED4 CENPU SYS1 ARHGEF39 HENMT1 FOXM1 PPHLN1 CHD4 TDG DDX39B DBI SZRD1 ZFP36L2 CEBPG APOBEC3C MFF COPS5 XRCC6 XCL1 FIBP ASPM GTF2A2 PSMB7 ACP1 GNG5 NT5DC1 DDX56 KRR1 DCUN1D5 NUCB2 DMAP1 MRPS18B H2AC20 CCL3 PHB1 DCTPP1 DAZAP1 MSH6 FEN1 WRAP53 ADK ALG3 CHCHD3 FAF2 DIAPH1 DNAJB12 H1-3 MRPL43 SYNE2 RAD51 NCAPH SNRPA1 NAPA LNPEP BLM TXNDC9 TMED10 SFXN1 BTF3L4 CD47 COMMD3 CALM3 ERH SCAPER SNAP29 CDS2 TMEM11 SCYL1 AP1M1 CAT RALY COA1 MT1E ACADM FLOT2 ETHE1 POP7 MPLKIP DAXX C21orf58 MZT1 RBM27 PSMC3IP GPR174 NCBP1 DBNDD2 BABAM1 BLVRB SRA1 EPRS1 CHMP4A MRE11 WASF2 POLD2 ANLN API5 ZC3H13 TMEM256 ELOA ATG12 PGK1 PHACTR4 PNRC1 PPIE WASHC3 ASF1B FBXO7 TECR KNSTRN TAF15 SNRPB2 RCC2 GLIPR2 ZNHIT3 SNRPC PSME3IP1 TXN2 CEP15 GPS1 HADHA YWHAE MYL6B GON7 MCRIP1 COPS8 PASK U2SURP CDO1 SOD2 EFTUD2 NEDD8 IFNGR1 COX17 YWHAH YIPF5 ARRB2 CNPY2 RFTN1 CCT5 CENPX PIGC CDK5RAP2 PLSCR1 JAK3 MRPS7 AP3S1 CD38 DNAJB6 TMEM109 CYCS PRKDC NIPSNAP3A ZFP91 NOL12 CRIPT MRPL13 RAD51D ATP6V1D TMEM223 CDC5L SNRNP27 RSL1D1 MRPS5 MELK SPC25 MCM10 HDAC2 CENPF RUVBL2 TXNDC15 DSN1 WDR83 BCAT2 CPSF6 URM1 SRP9 TIMM10 GORASP2 IPO5 NDUFA7 STK16 TROAP DNAJA1 RBFA ADAM10 KATNA1 NUP85 MDH1 PSMA2 COMTD1 DEPDC1B PSAT1 PCNT BANF1 TUBA1B FKBP3 H2AX MACF1 TMEM141 CHORDC1 LRRFIP2 LRR1 TCF7 PFDN2 EIF2B1 SRPRA HNRNPLL U2AF2 TRIR DEK SRSF3 DDA1 PCM1 DNPH1 ARFRP1 HEBP1 AURKB PLEK EIF4E CHID1 PHB2 RHNO1 PSMB2 MPC1 GMEB1 CFDP1 MRPL57 TPI1 APIP CCAR1 SEMA4D SND1 PUF60 CAPG RAD51AP1 SIVA1 SAMHD1 POLR2K HJURP TCF19 HMGB2 GDI2 KARS1 SERBP1 POLR2J3 CDKN3 ABCE1 CARHSP1 SRSF1 HLA-DRA UGP2 COPS9 ARF5 BRIX1 TOP1 TCP1 MRPL36 TMEM70 HEXB POLR2E POP4 PAF1 XCL2 STAG2 SEPTIN6 HK1 IDH3G BIRC5 UPP1 PAICS TFDP1 STARD3NL ATP5MC3 SF3B4 ZWINT PSMC1 PTBP1 CFAP20 UBE2I AAMP EXOSC3 GRB2 COG4 ST13 TIAL1 SNRNP25 CENPQ PCLAF VPS26A POLR2F ILKAP EIF4A3 NDUFB9 POLR2C NUCB1 KIFC1 ARHGAP11A CYSTM1 PPP4R2 RBL1 RBBP7 RSRC1 USP14 CCT8 NUDC NDUFB4 TK1 RBBP4 MCM5 ALG8 COA8 CENPM PRKRA UBE2K RPA1 ATM TSN MGAT4A AP1S1 MRPL34 MBP SKA2 HDAC3 SLC25A24 DBNL H3C4 CDCA5 MRPS15 DPM2 ADRM1 MRPL37 MRPS21 PKMYT1 OLA1 CRELD2 BOLA3 C1QBP KPNA2 CDC45 LIME1 NONO RNF5 ERAP1 ARHGAP19 TUBB4B RO60 EMP3 NASP OIP5 ILF3 EIF2S3 UQCRQ UBA6 NOL7 NDUFA8 CSRP1 PHTF2 CHMP2A AP3B1 RGS10 RAD51C UBE2A ATP5PF UTP11 NDUFS6 ADPRS DYNC2I2 COPE DCXR GHITM LYPLA1 COMMD1 AKR1B1 MGME1 EIF3A NR3C1 HNRNPF NRDC DCPS PGAM1 NDC80 LAMTOR5 RPIA SRSF10 VPS35 PLP2 HMGN3 NIT2 CWC15 NSUN5 TPGS2 RPS2 CKAP2L KLHDC3 PSMD1 CENPE RRM2 BZW2 STT3B FUNDC2 GTF3C6 HDAC1 TUBA4A THOC2 TPRKB SLC25A11 OSTC HMGN2 TAGLN2 SRP19 HNRNPD ARF1 APOBEC3H ATAD2 CXXC1 POLR3K LSM2 IFT52 PLGRKT DIAPH3 MAPRE1 CDC6 BRD7 NUDCD2 RBX1 KEAP1 CCDC124 CIT WDR1 TPR HELLS DCK CKLF SPN MDH2 PMPCA POLR2H ALDH9A1 UMPS IMMT ISOC2 NUP210 BLOC1S1 LARP7 BLOC1S2 RAD23A PMVK ANAPC5 TIMM50 UBR7 SCCPDH DHX15 ILF2 MIS18A MRPS12 ADIPOR1 POLE3 PHGDH TMED9 MDM2 CDCA8 RTF1 TSG101 DDX23 IFI27L1 E2F8 HNRNPA3 MRPS10 OSTF1 BCAS2 FAS MCM4 DDT ASRGL1 CDCA7 PSMB4 STOM PRPSAP1 PSMA3 CENPL CD82 NMB SUCLG1 ATG3 CTPS1 CMTM6 RAB11A HSPA5 MGST3 TOR1A UBL7 GMPS SPATS2L ATP2B4 ANP32B ATP5PO STARD3 RFC3 DNAJC7 IFI16 MCM6 HSPD1 RANGRF MRPL18 RBM3 CNOT9 MRPL15 RPA3 TIFA ERVK3-1 CKAP5 ACOT7 PTTG1 TIMP1 CXCR4 SUCLA2 UTP6 HACD3 GPATCH8 TMOD3 CYB5A DPM3 SGO1 NDUFV1 CBX5 RBBP8 NUP58 C12orf75 RFC2 ATP6V1F LTAP1 HNRNPC CMC2 ATP5F1B SNX5 PRPF19 SASS6 CDC25C PDCD5 ARHGAP15 UQCRH CDC42 FAM111A GPI GMPPB LSM8 POLR2L TTF2 TRIM69 SRRT PSMD7 RTN3
